Paper: PMC12890130
Gene lists read by software from the paper's tables and supplementary files (Rummagene). Names were converted to human gene symbols, whatever the organism studied; row order is not kept.

Column: pone.0340850.s002.docx-0-Gene
Genes (22): ABCC6 ACP7 APLN BTG2 CACNG8 COX6B2 CXCL8 DUSP2 ESM1 GLTPD2 HSPA1A HSPA1B LMF1 NOL4 PHYHIP PRR18 RIBC2 RIPPLY3 SLC24A4 SLIT2 SLIT3 STK32A
